Source: Rummagene, which extracts columns of genes from supplementary tables. Genes are given as human symbols even where the study used another organism, and not in the table's order.

Genes (7): NDP, RUNX1, IDH2, JAK2, TP53, DNMT3A, NRAS
Column: fonc-08-00369.nxml--Mutations
Caption: of the 11 patients enrolled onto the study were evaluable for objective response (Table **2**)  Disease characteristics, responses, and outcomes of all patientsJAK2IDH2DNMT3ANDRUNX1IDH1, NPM1NRASTET2,RUNX1, SF3B1TP53

Paper: PMC6167965
